Paper: PMC11587526
Source: Rummagene, which extracts columns of genes from supplementary tables. Genes are given as human symbols even where the study used another organism, and not in the table's order.

Column: elife-90695-supp1.xlsx-Filtered_MG_genes-gene_name
Genes (70): AIF1, BDNF, C1QA, C1QB, C1QC, C3, C3AR1, C5AR1, CCL2, CCL3, CCL8, CD14, CD164, CD36, CD40, CD53, CD74, CLEC5A, CSF1R, CTSD, CTSS, CTSZ, CX3CL1, CX3CR1, GPR34, HEXB, IFNGR1, IFNGR2, IGF1R, IL10RA, IL1A, IL1B, IL6R, ITGAM, LAIR1, LDHB, LPL, LYZ, OLFML3, OPHN1, P2RX1, P2RX4, P2RX7, P2RY12, P2RY13, PYCARD, RGS10, S100A8, S100A9, SFT2D1, SLC38A12, STING1, TGFBR1, TGFBR2, TLR1, TLR2, TLR4, TLR5, TLR6, TLR7, TLR8, TMEM106A, TMEM109, TMEM119, TMEM14C, TMEM37, TNFRSF1A, TNFRSF1B, TREM2, TSPO

Column: elife-90695-supp2.xls-188_normalized_hMG_genes-gene_name
Genes (188): ABHD12, ACP2, ADAMTS1, ADGRG1, ADORA3, AIF1, AK1, AP1B1, APOC1, APOE, ATP8A2, AXL, BDNF, BHLHE41, BIN1, BLNK, BST2, C1QA, C1QB, C1QC, C3, C3AR1, C5AR1, CCL2, CCL3, CCL4, CCL8, CD14, CD164, CD200, CD22, CD34, CD36, CD40, CD53, CD63, CD68, CD74, CD81, CD83, CD9, CHI3L1, CLEC5A, CLEC7A, CRYBB1, CSF1, CSF1R, CSF3R, CST3, CTSB, CTSD, CTSL, CTSS, CTSZ, CX3CL1, CX3CR1, CYBB, DAB2, DDIT4, EBI3, ENG, ETV5, FAM111A, FCGBP, FOS, FTL, GMFB, GOLM1, GPR34, GPR84, GPX4, HEXB, HLA-DMA, HLA-DMB, HLA-DRB1, HMGB1, HPGDS, HSPA1A, HSPA1B, HSPB1, HSPE1, HTRA1, ID2, IFIT1, IFIT3, IFITM3, IFNAR1, IFNGR1, IFNGR2, IGF1, IGF1R, IL1A, IL1B, IL6R, IRF7, ISG15, ITGAM, ITGAX, ITGB5, ITM2B, JUN, KDM6B, LAIR1, LIPA, LPL, LTC4S, LYZ, MAF, MCM5, MEF2C, MERTK, MMP9, MRC1, MS4A4A, MS4A6A, MX1, MYD88, MYO1B, NFKBID, NPL, OLFML3, P2RX1, P2RX4, P2RX7, P2RY12, P2RY13, P2RY6, PALD1, PARP9, PCNA, PLA2G15, PLAT, PLCG2, PLD4, PLTP, PLXDC2, PMEPA1, PRDX1, PROS1, PTPRC, RASGRP3, RGL1, RGS1, RGS10, RILPL1, RNASE4, S100A8, S100A9, SALL1, SELPLG, SERINC3, SERPINE1, SERPINE2, SLC1A3, SLC2A5, SLC38A12, SLCO2B1, SORL1, SRGAP2, STAB1, TFRC, TGFB1, TGFBR1, TGFBR2, TJP1, TK1, TLN2, TLR1, TLR4, TLR5, TLR6, TLR7, TLR8, TMEM106A, TMEM109, TMEM119, TMEM176A, TMEM176B, TNF, TNFRSF1A, TNFRSF1B, TREM2, TSPO, TXNIP, TYROBP, UBE2C, USP2, VSIG4

Column: elife-90695-supp2.xls-203_hMG_genes-gene_name
Genes (191): ABHD12, ACP2, ADAMTS1, ADGRG1, ADORA3, AIF1, AK1, AP1B1, APOC1, APOE, ARID5A, ATP8A2, AXL, BDNF, BHLHE41, BIN1, BLNK, BST2, C1QA, C1QB, C1QC, C3AR1, C5AR1, CCL2, CCL3, CCL4, CCL8, CCR6, CD14, CD164, CD200, CD22, CD34, CD36, CD40, CD53, CD63, CD68, CD74, CD81, CD83, CD9, CHI3L1, CLEC5A, CRYBB1, CSF1, CSF1R, CSF3R, CST3, CTSB, CTSD, CTSL, CTSS, CTSZ, CX3CL1, CX3CR1, CYBB, DAB2, DDIT4, DUSP1, EBI3, ENG, ETV5, FAM111A, FCGBP, FOS, FTL, GMFB, GOLM1, GPR34, GPR84, GPX4, HEXB, HLA-DMA, HLA-DMB, HLA-DRB1, HMGB1, HPGDS, HSPA1A, HSPA1B, HSPB1, HSPE1, HTRA1, ID2, IFIT1, IFIT3, IFITM3, IFNAR1, IFNGR1, IFNGR2, IGF1, IGF1R, IL1A, IL1B, IL6R, IRF7, ISG15, ITGAM, ITGAX, ITGB5, ITM2B, JUN, KDM6B, LAIR1, LIPA, LPL, LTC4S, LYZ, MAF, MCM5, MEF2C, MERTK, MMP9, MRC1, MS4A4A, MS4A6A, MX1, MYD88, MYO1B, NFKBID, NPL, OLFML3, P2RX1, P2RX4, P2RX7, P2RY12, P2RY13, P2RY6, PALD1, PARP9, PCNA, PLA2G15, PLAT, PLCG2, PLD4, PLTP, PLXDC2, PMEPA1, PRDX1, PROS1, PTPRC, RASGRP3, RGL1, RGS1, RGS10, RILPL1, RNASE4, S100A8, S100A9, SALL1, SELPLG, SERINC3, SERPINE1, SERPINE2, SLC1A3, SLC2A5, SLC38A12, SLCO2B1, SORL1, SRGAP2, STAB1, TFRC, TGFB1, TGFBR1, TGFBR2, TJP1, TK1, TLN2, TLR1, TLR2, TLR4, TLR5, TLR6, TLR7, TLR8, TMEM106A, TMEM109, TMEM119, TMEM176A, TMEM176B, TNF, TNFRSF1A, TNFRSF1B, TREM2, TRIB1, TSPO, TXNIP, TYROBP, UBE2C, USP2, VSIG4

Column: elife-90695-supp4.docx-0-Name
Genes (25): AIF1, APOE, C1QA, C1QB, CCL2, CCL3, CCL4, CD68, CD74, CTSS, CX3CR1, CXCL10, CXCL8, GAPDH, HEXB, IL10, IL1B, IL34, IL6, ITGAM, P2RY12, PTPRC, RPS13, TNF, VEGFA

Column: elife-90695-supp7.xlsx-AMD_associated_genes-Gene_Symbol
Genes (314): ABCA1, ABCA7, ABHD16A, ACAD10, ACTG1, ADAMTS9, AGER, AGFG2, AGPAT1, AIF1, ALDH2, ALG2, ANKRD54, APOC1, APOC2, APOC4, APOE, APOM, ARHGAP21, ARHGAP45, ARID3A, ARL16, ARMS2, ASPM, ATF6B, ATP6V1G2, ATXN2, B3GLCT, BAG6, BAHCC1, BAIAP2L2, BCAM, BCAR1, BLOC1S1, BLOC1S3, BRAP, BTNL2, C2, C22orf23, C3, C4A, C4B, C4B_2, C6orf15, C6orf47, C9, CAPS, CAPSL, CASP6, CATSPERD, CBLC, CCDC137, CCDC63, CCHCR1, CD40, CD63, CDSN, CETP, CFB, CFDP1, CFH, CFHR1, CFHR2, CFHR3, CFHR4, CFHR5, CFI, CHMP7, CHST5, CHST6, CIMIP1, CKM, CLIC1, CLPTM1, CMSS1, CNN2, COL15A1, COL4A3, COL4A4, COL8A1, CRB1, CSNK2B, CTRB1, CTRB2, CTSA, CUX2, CYP21A2, DAB2, DDAH2, DDX39B, DMBT1, DNAJC14, DUS3L, DXO, EGFL8, EHMT2, EIF3L, ERCC1, ERCC2, ERP29, EXOC3L2, F13B, FAAP100, FBXO24, FILIP1L, FKBPL, FSCN2, FUT3, FUT5, FUT6, FYB1, GABARAPL2, GALR3, GAR1, GCAT, GCGR, GDF11, GPANK1, GPR108, GPSM3, GPX4, GRIN3B, H1-0, HECTD4, HERPUD1, HGS, HLA-B, HLA-C, HLA-DOB, HLA-DQA1, HLA-DQA2, HLA-DQB1, HLA-DQB2, HLA-DRA, HLA-DRB1, HLA-DRB5, HSPA1A, HSPA1B, HSPA1L, HSPH1, HTRA1, IFT20, IL7R, ITGA7, KCNT2, KIAA1217, KLC3, KMT2E, LDHD, LHFPL3, LIPC, LONP1, LOXL2, LRCH4, LRIT3, LSM2, LST1, LTA, LTB, LY6G5B, LY6G5C, LY6G6C, LY6G6D, LY6G6F, MAFF, MAPKAPK5, MARK4, MCCD1, MCRIP1, MCUB, MEPCE, MFF, MICA, MICALL1, MICB, MMP19, MMP9, MOSPD3, MPIG6B, MRPL12, MSH5, MUC21, MUC22, MUCL3, MYL2, NAA25, NCOA5, NCR3, NDUFA11, NECTIN2, NELFE, NEU1, NEURL2, NFKBIL1, NKPD1, NLK, NLRC5, NOTCH4, NPLOC4, NRTN, NYAP1, OR10P1, ORMDL2, OXLD1, PBX2, PCIF1, PCOLCE, PDE6G, PHETA1, PICK1, PILRA, PILRB, PLA2G12A, PLA2G6, PLEKHA1, PLTP, POLDIP2, POLR1G, POLR2E, POLR2F, POU5F1, PPP1R13L, PPP1R35, PPP1R37, PPT2, PRLR, PRR22, PRRC2A, PRRT1, PRTFDC1, PSMB8, PSMB9, PSORS1C1, PSORS1C2, PTPN11, PUS7, PVRIG, PYM1, R3HCC1, RAD51B, RANBP3, RDH5, RELB, RNF5, RPL6, RRH, SAP25, SAPCD1, SARM1, SARNP, SBNO2, SEBOX, SEC61B, SH2B3, SH2D3A, SKIC2, SLC12A3, SLC12A5, SLC13A2, SLC16A8, SLC25A10, SLC44A4, SLC46A1, SOX10, SPACDR, SPATA25, SPDYE3, SPEF2, SRPK2, STAG3, SYN3, TAP1, TAP2, TBC1D23, TCF19, TGFBR1, TIMP3, TMEM116, TMEM170A, TMEM231, TMEM259, TMEM97, TMT1B, TNF, TNFAIP1, TNFRSF10A, TNFRSF10D, TNFSF14, TNXB, TOMM40, TRAFD1, TRAPPC6A, TRIP10, TRPM3, TSBP1, TSC22D4, TSPAN10, UGT3A1, UGT3A2, VARS1, VAV1, VEGFA, VMA12, VMAC, VTN, VWA7, WDR18, WHR1, ZBTB12, ZBTB41, ZCWPW1, ZFP1, ZNF335, ZNRF1
